Paper: PMC7836110 (part 1 of 2)
Source: Rummagene, which extracts columns of genes from supplementary tables. Genes are given as human symbols even where the study used another organism, and not in the table's order.

Column: media-2.xlsx-Figure4A-Unnamed_0
Caption: treatment with the BET-domain inhibitors JQ-1 and ABBV-744 as well as BRD2 CRISPRi knockdown (**Extended Data Table 2**)  Extended Data Table 2: Results from Quant-Seq experiments. The first six tabs show the results of differential gene expression analyses for ACE2 knockdown, ABBV-744 treatment, BRD2 knockdown, JQ1 treatment, SARS-CoV-2 protein E overexpression and COMP knockdown, respectively, using edgeR (see Methods for details).Columns are: Gene symbol, log2-fold change, log2 counts per million, F value, P value and FDR by the Benjamini-Hochberg method.The ‘TPM’ tab shows the raw Transcripts Per Million (TPM) values for all samples. Columns: treatment conditions with 2 replicates each. Rows: all genes in the human transcriptome reference. The last tab provides the numerical values underlying the heatmap in Figure 4a. Columns: treatment conditions Rows: genes that are among top 50 differentially expressed genes in any of the conditions
Genes (142): AGR2 ANKRD1 ANXA10 ANXA4 APOL1 ARHGAP23 B3GALT5 BAAT BCAS1 BRD2 CA12 CACNG6 CAPN12 CAST CCN1 CCN2 CD74 CD9 CEACAM6 CFTR COL6A3 CSN3 CTSE CXCL1 CXCL5 CYSTM1 DBNDD2 DDIT4 DEFB1 DHRS3 DHRS9 DKK1 DNMT3A DYSF EEF1A1 EGR1 EREG F3 FDCSP FGFBP1 FOS FOSB FOSL1 FXYD3 FYB1 GABRP GDF15 H1-0 H1-3 H1-4 H2AC14 H2AC19 H4C3 HES1 HLA-DRA HLA-DRB1 HSP90AB1 IFI27 IFI44L IFI6 IFITM2 IFITM3 IL1RN ISG15 KRT13 KRT17 LCN2 LGALS4 LGALS9 LYPD1 MAP1B MAP2 MICB MT-ATP6 MT-ATP8 MT-CO2 MT-CO3 MT-CYB MT-ND1 MT-ND2 MT-ND4 MT-ND5 MT-ND6 MUC5AC MX1 MX2 MYBL2 NOP56 NT5E OAS2 ODAM ONECUT2 PDZK1IP1 PLAAT4 PLAU PMEPA1 POLR2J2 PRR15L PSMD3 PTGS2 PTP4A1 PYCR1 RARRES1 RHOB S100A6 SCD SELENOW SFTA2 SLC6A14 SLPI SP100 SPINK1 SPNS2 SPOCK2 SPP1 STC1 TBC1D3L TCN1 TESC TFPI TGFBI THBS1 TM4SF1 TM4SF4 TMSB4X TP53I11 TPM4 TRIB3 TSPAN8 TSTD1 TXNRD1 UBD UCHL1 UPK1B USH1C UTP14C VGLL1 VSIG1 WBP1 WFDC2 XAF1 ZNF618

Column: media-5.xlsx-Supplement_table_4-Gene
Caption: a lentiviral expression vector as described46. Protospacer sequences of these sgRNAs are provided in **Extended Data Table 5**  Extended Data Table 5: Protospacer sequences of individually tested sgRNAs. Protospacer sequences of individual sgRNAs used in Figure 1g are listed
Genes (23): ACE2 BRD2 CCT3 CD33 CDC7 COMP CTDP1 DDX39B EGFR GFUS HACD2 HAGH IFNAR1 IRF9 NR1H3 PON1 RABGGTB SCN11A SLC7A11 SNAP23 SNRPA STAT1 TRRAP

Column: media-1.xlsx-RBD_binding_screen-gene_symbol; media-1.xlsx-TFRC_screen-gene_symbol
Caption: screen. While the screens did not result in a large number of strong hits (**Extended Data Table 1**)  Extended Data Table 1: Phenotypes from CRISPRi screens for Spike-RBD and anti-TFRC binding. Results from CRISPRi screens for Spike-RBD and anti-TFRC binding were analyzed by the MAGeCK-iNC pipeline (see Methods for details) and are listed for all genes targeted by the H1 sgRNA library. Columns are: Targeted gene, targeted transcription start site, knockdown phenotype (epsilon), P value, and Gene score
Genes (2309): AADACL2 AADAT AAK1 AANAT AARS1 AARS2 AASS ABAT ABCC2 ABCC8 ABCC9 ABCE1 ABCG1 ABL1 ABL2 ABO ACACA ACACB ACAD8 ACADS ACADSB ACAN ACAT1 ACAT2 ACCS ACE ACE2 ACHE ACOT13 ACOX1 ACP1 ACP2 ACP3 ACP4 ACP5 ACP6 ACSL1 ACSL3 ACSL4 ACSS2 ACTA1 ACTR2 ACVR1 ACVR1B ACVR1C ACVR2A ACVR2B ACVRL1 ACY1 ACY3 ACYP2 ADAM33 ADAMTS5 ADCK1 ADCK2 ADCK5 ADH1B ADH1C ADH4 ADH5 ADK ADORA1 ADORA2A ADORA2B ADORA3 ADRA1A ADRA1B ADRA1D ADRA2A ADRA2B ADRA2C ADRB1 ADRB2 ADRB3 ADSS1 AFG3L2 AGTR1 AGTR2 AGXT AGXT2 AHCY AK1 AK2 AK3 AK4 AK5 AK7 AK8 AKAP1 AKAP10 AKAP11 AKAP12 AKAP13 AKAP14 AKAP3 AKAP4 AKAP5 AKAP6 AKAP7 AKAP8 AKAP8L AKAP9 AKR1A1 AKR1B1 AKR1B10 AKT1 AKT2 AKT3 ALAS1 ALAS2 ALDH18A1 ALDH1A2 ALDH1B1 ALDH1L1 ALDH3A1 ALDH3A2 ALDH3B1 ALDH4A1 ALDH5A1 ALDH9A1 ALK ALLC ALOX5 ALPG ALPI ALPK1 ALPK2 ALPK3 ALPL AMHR2 AMN AMT AMY2A AMY2B ANKK1 ANXA2 ANXA3 ANXA5 APCS APOE APOH APRT ARAF ARF1 ARF4 ARF6 ARHGAP26 ARL1 ARL3 ARL5B ARPC1B ARPC2 ARPC3 ARPC4 ARPC5 ARSA ART1 ASGR2 ASPA ASRGL1 ASS1 ATM ATOX1 ATP1A1 ATP2A1 ATP2C1 ATP4A ATP5F1A ATP5F1B ATP5F1C ATP6V1A ATP6V1B2 ATP6V1C1 ATP8A1 ATR AURKA AURKAIP1 AURKB AURKC AVPR1A AVPR1B AVPR2 AXL AZGP1 B2M B4GALT1 B4GALT2 B4GALT3 B4GALT4 BACE1 BAG1 BAIAP2L1 BBOX1 BCAT2 BCKDK BCR BDH1 BDKRB2 BEGAIN BGLAP BHMT BHMT2 BLK BLVRA BLVRB BMP2K BMPR1A BMPR1B BMPR2 BMX BPHL BPI BRAF BRD2 BRD3 BRD4 BRDT BRSK1 BRSK2 BST1 BTK BUB1 BUB1B C17orf75 C1QA C1QB C1QC C1R C1S C3 C4A C4B C5 C8G CA1 CA10 CA11 CA12 CA13 CA14 CA2 CA3 CA4 CA5A CA5B CA6 CA7 CA8 CA9 CACNA1A CACNA1B CACNA1C CACNA1D CACNA1I CACNA1S CACNA2D1 CACNA2D2 CACNB1 CACNB2 CACNB3 CACNB4 CACNG1 CALM1 CALM2 CALM3 CALR CALY CAMK1 CAMK1D CAMK1G CAMK2A CAMK2B CAMK2D CAMK2G CAMK2N1 CAMK4 CAMKK1 CAMKK2 CAMKV CAMLG CAMP CANT1 CANX CAPN1 CAPNS1 CARTPT CASK CASP7 CASR CAST CAT CAVIN3 CAVIN4 CBR1 CBS CCKAR CCL8 CCR5 CCT3 CD1A CD1D CD209 CD247 CD33 CD3D CD3E CD3G CD4 CD46 CD52 CD55 CD80 CD86 CDA CDC14A CDC14B CDC25A CDC25B CDC25C CDC42BPA CDC42BPB CDC42BPG CDC42SE2 CDC7 CDH5 CDK1 CDK10 CDK11A CDK11B CDK12 CDK13 CDK14 CDK15 CDK16 CDK17 CDK18 CDK19 CDK2 CDK20 CDK3 CDK4 CDK5 CDK5R1 CDK5R2 CDK6 CDK7 CDK8 CDK9 CDKL1 CDKL2 CDKL3 CDKL4 CDKL5 CDKN1A CDKN1B CDKN1C CDKN2A CDKN2B CDKN2C CDKN2D CDKN3 CDO1 CEACAM1 CEACAM5 CEL CELA1 CELA2A CERK CERKL CES1 CFB CFD CFL1 CFTR CGA CHD1 CHEK1 CHEK2 CHIA CHIT1 CHKA CHKB CHM CHRM1 CHRM2 CHRM4 CHRM5 CHRNA1 CHRNA10 CHRNA2 CHRNA3 CHRNA4 CHRNA5 CHRNA6 CHRNA7 CHRNA9 CHRNB1 CHRNB2 CHRNB3 CHRNB4 CHRND CHRNE CHRNG CHUK CIB2 CIB3 CILK1 CINP CIT CKB CKM CKMT1A CKMT1B CKMT2 CKS2 CLC CLCN2 CLCNKA CLEC3B CLK1 CLK2 CLK3 CLK4 CLPB CLPP CLPS CLPX CMA1 CMAS CMPK1 CNKSR1 CNKSR3 CNR1 CNR2 COL2A1 COMP COMTD1 COQ8A COQ8B COX5A COX5B COX6A2 COX7A1 COX7B COX7C COX8A COXFA4L2 CP CPA1 CPB1 CPD CPE CPO CPS1 CPT2 CRAT CRB2 CRH CROT CRP CRPPA CRYBB1 CRYZ CS CSAD CSF1R CSF2RA CSF2RB CSK CSNK1A1 CSNK1A1L CSNK1D CSNK1E CSNK1G1 CSNK1G2 CSNK1G3 CSNK2A1 CSNK2A2 CSNK2B CTDNEP1 CTDP1 CTDSP1 CTDSP2 CTDSPL CTH CTLA4 CTNS CTRB1 CTSF CTSG CTSH CTSK CTSL CTSS CTSV CUBN CUTA CXCL10 CXCR1 CYB5A CYB5B CYB5R1 CYC1 CYGB CYP2C18 CYP2C8 CYP2C9 CYP2D6 CYP3A5 CYP4A11 CYSLTR1 CYSLTR2 CYTH2 CYTH3 DAO DAPK1 DAPK2 DAPK3 DAPP1 DARS1 DARS2 DBF4 DBH DBI DCD DCK DCLK1 DCLK2 DCLK3 DCPS DCTD DCXR DDAH1 DDAH2 DDC DDR1 DDR2 DDX39B DECR1 DGKA DGKB DGKD DGKE DGKG DGKH DGKI DGKK DGKQ DGKZ DGUOK DHCR7 DHFR2 DHODH DHPS DHRS11 DHRS4 DHRS4L2 DLAT DLD DLG4 DMPK DNASE1 DNPEP DNTT DOK1 DOLPP1 DPEP1 DPH5 DPP4 DPP6 DRD1 DRD2 DRD3 DRD4 DRD5 DSTN DSTYK DTYMK DUSP10 DUSP11 DUSP12 DUSP14 DUSP15 DUSP16 DUSP18 DUSP19 DUSP2 DUSP21 DUSP22 DUSP23 DUSP3 DUSP6 DUSP7 DUSP8 DUT DYRK1A DYRK1B DYRK2 DYRK3 DYRK4 EARS2 ECE1 EDA EEA1 EEF2 EEF2K EFNB2 EGFR EGLN1 EGLN2 EGLN3 EHHADH EIF2AK1 EIF2AK2 EIF2AK3 EIF2AK4 ELANE ELOVL4 ELP1 ELSPBP1 EN2 ENO3 ENOPH1 ENPEP ENPP1 ENPP2 ENPP3 EPHA1 EPHA10 EPHA2 EPHA3 EPHA4 EPHA5 EPHA6 EPHA7 EPHA8 EPHB1 EPHB2 EPHB3 EPHB4 EPHB6 EPHX2 EPM2A EPN1 EPOR EPRS1 EPS8L1 EPX ERBB2 ERBB3 ERBB4 ERN1 ERN2 ERO1B ESD ESRRG ETFDH ETNK1 ETNK2 EXTL2 F10 F11 F13A1 F2 F2R F3 F5 F7 F9 FAAH FABP6 FADS1 FADS2 FAH FARS2 FARSA FARSB FASTK FBP1 FBP2 FCER1A FCER1G FCGR3A FCGR3B FCRL2 FCSK FDX1 FDXR FECH FER FES FFAR1 FGA FGB FGF4 FGFR1 FGFR2 FGFR3 FGFR4 FGG FGGY FGR FLT1 FLT3 FLT3LG FLT4 FN3K FN3KRP FNTA FNTB FOLH1 FOLR2 FOLR3 FPGS FPR1 FRK FSHR FST FTCD FTH1 FTL FXYD2 FYN G6PC1 G6PC2 G6PC3 GAA GABBR1 GABBR2 GABRA1 GABRA2 GABRA3 GABRA4 GABRA5 GABRA6 GABRB1 GABRB2 GABRB3 GABRD GABRE GABRG1 GABRG2 GABRG3 GABRP GABRQ GABRR1 GABRR2 GABRR3 GAD1 GAD2 GADL1 GAK GALE GALK1 GALK2 GALM GALNT1 GAPDH GAPDHS GART GATM GBA1 GCA GCAT GCDH GCGR GCH1 GCK GCSH GDI1 GET3 GFER GFUS GGCX GGPS1 GHRHR GIT1 GIT2 GK GK2 GK5 GKAP1 GLA GLDC GLIPR2 GLP1R GLP2R GLRA1 GLRA2 GLRA3 GLRB GLRX GLRX2 GLS GLS2 GLT6D1 GLTP GLUD1 GLUD2 GLUL GLYAT GLYATL1 GLYATL2 GM2A GMDS GMPR GNAT1 GNB1 GNE GNG2 GNGT1 GNLY GNMT GNPDA1 GNRHR GOT1 GOT2 GP1BA GP9 GPD1 GPR18 GPRC5A GPT2 GPX1 GPX2 GPX3 GPX5 GPX6 GPX7 GPX8 GRIA1 GRIA2 GRIA3 GRID1 GRID2 GRIK2 GRIK3 GRIK4 GRIK5 GRIN1 GRIN2C GRIN2D GRIN3A GRIN3B GRK1 GRK2 GRK3 GRK4 GRK5 GRK6 GRK7 GRM2 GRM4 GRM7 GRM8 GSK3A GSK3B GSR GSS GSTA2 GSTA3 GSTA4 GSTA5 GSTK1 GSTM4 GSTO1 GSTO2 GSTT2 GUCA1A GUCY2C GUCY2D GUCY2F GUK1 GUSB GYG1 GZMB H6PD HACD1 HACD2 HADH HADHA HAGH HAL HAO1 HAO2 HARS1 HASPIN HBA1 HBB HBG1 HCK HCN2 HCRT HDC HEXB HGS HIBADH HIBCH HIF1AN HINT1 HIPK1 HIPK2 HIPK3 HIPK4 HK1 HK2 HK3 HLA-A HLA-B HLA-DQA2 HLA-DQB1 HLA-DRB1 HLCS HMGCL HMGCR HMGCS1 HMOX2 HNF4G HNMT HPD HPGDS HPN HPRT1 HPX HRH1 HRH2 HRH3 HRH4 HS3ST1 HS3ST3A1 HSD11B2 HSD17B10 HSD17B11 HSD17B6 HSD17B7 HSD17B8 HSPG2 HTR1A HTR1B HTR1D HTR1E HTR1F HTR2A HTR2B HTR2C HTR3A HTR4 HTR6 HTR7 HUNK IARS1 IARS2 IBTK IDE IDH3A IDH3B IDH3G IFNAR2 IFNGR1 IFNGR2 IGF1R IGFBP7 IGSF10 IKBKB IKBKE IKBKG IL11RA IL2RB IL2RG IL3RA IL4I1 IL5 IL6R ILK ILKAP IMPA1 INPP1 INPP4B INPP5A INPP5B INPP5D INPP5E INPP5F INPP5J INPP5K INPPL1 INS INSR INSRR IP6K1 IP6K2 IP6K3 IRAK1 IRAK1BP1 IRAK2 IRAK3 IRAK4 IRGC ISG20 ISYNA1 ITGA2B ITGA4 ITGAL ITK ITPA ITPK1 ITPKA ITPKB ITPKC IYD JAK1 JAK2 JAK3 JAKMIP1 KALRN KARS1 KAT2A KAT5 KCNA1 KCNA4 KCNC4 KCND2 KCND3 KCNE1 KCNH2 KCNH6 KCNH7 KCNJ1 KCNJ11 KCNJ12 KCNJ3 KCNJ5 KCNJ6 KCNJ8 KCNK1 KCNK2 KCNK3 KCNK6 KCNK9 KCNMA1 KCNMB1 KCNMB2 KCNMB3 KCNMB4 KCNN1 KCNN2 KCNN3 KCNN4 KCNQ1 KCNQ2 KCNQ3 KDM5D KDR KHK KIDINS220 KIF1A KIF3B KIF5B KIT KLK1 KLK6 KRT12 KRT7 KRT8 KRTAP5-3 KSR1 KSR2 KYAT1 KYAT3 KYNU L3MBTL1 LALBA LAMTOR3 LAP3 LARS1 LARS2 LAT LATS1 LATS2 LCK LCMT1 LCMT2 LCN2 LCN9 LCT LCTL LDHAL6A LDHAL6B LDHC LGALS2 LGALS7 LGALS9 LGSN LHCGR LHPP LIAS LIMK1 LIMK2 LIPA LIPF LIPJ LIPT1 LMAN1 LMTK1 LMTK2 LMTK3 LPA LPL LRAT LRP1 LRRK1 LRRK2 LSM6 LSS LTA LTA4H LTC4S LTF LTK LY96 LYN LYZ M6PR MADD MAGI2 MAGI3 MAK MAN1A1 MAN1B1 MAN2A1 MAOB MAP1A MAP2K1 MAP2K2 MAP2K3 MAP2K4 MAP2K5 MAP2K6 MAP2K7 MAP3K1 MAP3K10 MAP3K11 MAP3K12 MAP3K13 MAP3K14 MAP3K15 MAP3K19 MAP3K2 MAP3K20 MAP3K3 MAP3K4 MAP3K5 MAP3K6 MAP3K7 MAP3K8 MAP3K9 MAP4K1 MAP4K2 MAP4K3 MAP4K4 MAP4K5 MAPK1 MAPK10 MAPK11 MAPK12 MAPK13 MAPK14 MAPK15 MAPK3 MAPK4 MAPK6 MAPK7 MAPK8 MAPK8IP1 MAPK8IP2 MAPK8IP3 MAPK9 MAPKAP1 MAPKAPK2 MAPKAPK3 MAPKAPK5 MAPKBP1 MARCKS MARK1 MARK2 MARK3 MARK4 MASP2 MAST1 MAST2 MAST3 MAST4 MASTL MAT1A MAT2A MATK MB MBL2 MC2R MCCC1 MCCC2 MCFD2 ME2 ME3 MED1 MELK MERTK MET METAP1 METAP2 MGAM MGAT1 MGST1 MGST2 MGST3 MINK1 MINPP1 MKNK1 MKNK2 MLKL MMAA MMAB MMACHC MME MMP1 MMP10 MMP11 MMP12 MMP13 MMP16 MMP17 MMP19 MMP20 MMP21 MMP24 MMP25 MMP26 MMP27 MMP28 MMP3 MMP7 MMP8 MMUT MOCOS MOK MOS MPRIP MR1 MS4A1 MS4A2 MSRA MST1R MTAP MTFMT MTHFD2 MTM1 MTMR1 MTMR10 MTMR11 MTMR12 MTMR14 MTMR2 MTMR3 MTMR4 MTMR6 MTMR7 MTMR8 MTMR9 MTNR1A MTNR1B MTOR MTR MTRR MTTP MUC2 MUSK MVK MYH14 MYH7 MYL12A MYL6B MYLK MYLK2 MYLK3 MYLK4 MYO1D MYO3A MYO3B NADK NADSYN1 NAGA NAGK NAGLU NAGPA NAGS NAPB NARS1 NARS2 NCAN NCOA5 NDST1 NDUFA1 NDUFA10 NDUFA11 NDUFA12 NDUFA2 NDUFA5 NDUFA6 NDUFA7 NDUFA8 NDUFA9 NDUFAB1 NDUFB1 NDUFB10 NDUFB3 NDUFB4 NDUFB5 NDUFB6 NDUFB7 NDUFB9 NDUFC1 NDUFC2 NDUFS1 NDUFS2 NDUFS3 NDUFS4 NDUFS5 NDUFS6 NDUFS8 NDUFV1 NDUFV2 NDUFV3 NEDD8-MDP1 NEK1 NEK10 NEK11 NEK2 NEK3 NEK4 NEK5 NEK6 NEK7 NEK8 NEK9 NEU1 NEU2 NFS1 NGB NGF NID1 NIM1K NISCH NLK NME1 NME2 NME3 NME4 NME5 NME6 NME7 NMNAT1 NMNAT3 NMRAL1 NMT1 NMT2 NNMT NNT NOXO1 NPC1L1 NPPB NPR1 NPR2 NPR3 NPSR1 NPY2R NQO1 NQO2 NR1H2 NR1H3 NR1H4 NR1I2 NR1I3 NR3C2 NRBP1 NRBP2 NRGN NRIP1 NRK NSDHL NSF NT5C NT5C2 NT5M NTRK1 NTRK2 NTRK3 NTSR2 NUAK1 NUAK2 NUCKS1 NUDT9 OAS1 OAT OAZ2 OAZ3 OBSCN ODC1 OGDH OGFOD1 OGFOD2 OPLAH OPRD1 OPRK1 OPRL1 OPRM1 OTC OXCT1 OXCT2 OXSR1 OXT OXTR P2RY12 P2RY2 P3H1 P3H2 P3H3 P4HA1 P4HA2 P4HB P4HTM PACSIN1 PACSIN2 PACSIN3 PADI1 PADI2 PADI3 PADI4 PADI6 PAEP PAH PAICS PAK1 PAK2 PAK3 PAK4 PAK5 PAK6 PAM PANK1 PANK2 PANK3 PANK4 PANX1 PAPOLA PAPSS1 PARK7 PARP15 PARS2 PASK PBK PCBD1 PCCB PCK1 PCMT1 PCSK1 PCSK2 PCTP PCYT1A PCYT1B PDC PDE10A PDE11A PDE1B PDE3A PDE3B PDE4B PDE4C PDE6G PDE6H PDE7A PDE7B PDE8A PDE8B PDE9A PDF PDGFRA PDGFRB PDHA1 PDHA2 PDHB PDIK1L PDK1 PDK2 PDK3 PDK4 PDLIM5 PDP1 PDP2 PDPK1 PDPR PDXDC1 PDXK PDXP PEAK1 PECR PFAS PFKFB1 PFKFB2 PFKFB3 PFKFB4 PFKL PFKM PFKP PFN1 PFN2 PGA3 PGAM2 PGD PGGT1B PGK1 PGK2 PGLYRP3 PHGDH PHKA1 PHKA2 PHKB PHKG1 PHKG2 PHOSPHO1 PHOSPHO2 PHPT1 PHYH PI4K2A PI4K2B PI4KA PI4KB PICK1 PIGA PIK3AP1 PIK3C2A PIK3C2B PIK3C2G PIK3C3 PIK3CA PIK3CB PIK3CD PIK3CG PIK3R1 PIK3R2 PIK3R3 PIK3R4 PIK3R5 PIKFYVE PIM1 PIM2 PIM3 PINK1 PIP PIP4K2A PIP4K2B PIP4K2C PIP5K1A PIP5K1B PIP5K1C PIP5KL1 PIPOX PISD PITPNA PKDCC PKIA PKIB PKIG PKLR PKM PKMYT1 PKN1 PKN2 PKN3 PLA2G1B PLA2G2D PLA2G2E PLA2G7 PLAU PLAUR PLCL1 PLEKHA1 PLEKHA4 PLIN3 PLK1 PLK2 PLK3 PLK4 PLOD1 PLOD2 PLOD3 PLPBP PLPP1 PLPP2 PLPP3 PLPPR2 PMP2 PMVK PNCK PNKP PNLIP PNLIPRP2 PNMT PNP PNPO POMC PON1 POR PPA1 PPARD PPAT PPBP PPCDC PPEF1 PPEF2 PPFIA1 PPFIA2 PPFIA3 PPFIA4 PPIA PPIB PPIC PPIF PPIG PPIH PPM1A PPM1B PPM1D PPM1E PPM1F PPM1G PPM1L PPM1M PPME1 PPP1CA PPP1CB PPP1CC PPP1R10 PPP1R11 PPP1R12A PPP1R12B PPP1R12C PPP1R13B PPP1R14A PPP1R14C PPP1R14D PPP1R15B PPP1R16B PPP1R1A PPP1R1B PPP1R1C PPP1R2 PPP1R21 PPP1R26 PPP1R37 PPP1R3A PPP1R3B PPP1R3C PPP1R3D PPP1R3E PPP1R3F PPP1R3G PPP1R42 PPP1R7 PPP1R8 PPP1R9A PPP1R9B PPP2CA PPP2CB PPP2R1A PPP2R1B PPP2R2A PPP2R2B PPP2R2C PPP2R2D PPP2R3A PPP2R3B PPP2R5A PPP2R5B PPP2R5C PPP2R5E PPP3CA PPP3CB PPP3CC PPP3R1 PPP4C PPP4R1 PPP5C PPP6C PPT1 PPTC7 PRAG1 PRDX2 PRDX5 PRDX6 PREP PRG2 PRKAA1 PRKAA2 PRKAB1 PRKAB2 PRKACA PRKACB PRKACG PRKAG1 PRKAG2 PRKAG3 PRKAR1A PRKAR1B PRKAR2A PRKAR2B PRKCA PRKCB PRKCD PRKCE PRKCG PRKCH PRKCI PRKCQ PRKCZ PRKD1 PRKD2 PRKD3 PRKDC PRKG1 PRKG2 PRKRA PRKX PRLR PRNP PROC PRODH PROS1 PROZ PRP4K PRPS1L1 PRSS1 PRSS2 PRSS3 PRSS8 PRX PSAP PSAT1 PSKH1 PSKH2 PSPH PSTPIP1 PSTPIP2 PTDSS1 PTDSS2 PTEN PTGDR PTGER1 PTGER2 PTGER3 PTGER4 PTGFR PTGIR PTGIS PTGR1 PTGR2 PTGS1 PTH PTH1R PTK2 PTK2B PTK6 PTK7 PTP4A1 PTP4A2 PTP4A3 PTPA PTPDC1 PTPMT1 PTPN1 PTPN11 PTPN12 PTPN13 PTPN14 PTPN18 PTPN2 PTPN20 PTPN21 PTPN22 PTPN23 PTPN3 PTPN4 PTPN5 PTPN6 PTPN7 PTPN9 PTPRA PTPRB PTPRC PTPRD PTPRE PTPRF PTPRG PTPRH PTPRJ PTPRK PTPRM PTPRN PTPRN2 PTPRO PTPRR PTPRS PTPRZ1 PTS PUDP PURA PVALB PVR PXK PYCR1 PYCR2 PYCR3 PYGL PYGM QDPR QPCT QPRT RAB5A RAB7A RAB8B RAB9A RABGGTA RABGGTB RAF1 RALA RAMP1 RAMP2 RAMP3 RARG RARRES1 RBKS RBP1 RBP3 RCVRN RDH12 RDH13 RDH14 RDH5 RDH8 RDX REG1A REN RENBP RET RETSAT RFK RIDA RIOK1 RIOK2 RIOK3 RIPK1 RIPK2 RIPK3 RIPK4 RLBP1 RNASE2 RNASE3 RNASE4 RNASEL RNGTT ROCK1 ROCK2 ROR1 ROR2 RORA ROS1 RPIA RPS6KA1 RPS6KA2 RPS6KA3 RPS6KA4 RPS6KA5 RPS6KA6 RPS6KB1 RPS6KB2 RPS6KC1 RPS6KL1 RSKR RSL24D1 RTCA RXRA RXRB RXRG RYK RYR1 S100A1 S100A11 S100A12 S100A13 S100A2 S100A4 S100A7 S100B S100G S100P SAA1 SACM1L SAR1B SAXO4 SBF1 SBF2 SBK1 SBK2 SCARB1 SCGB1A1 SCLY SCMH1 SCN10A SCN11A SCN1A SCN1B SCN2A SCN2B SCN3A SCN4A SCN4B SCN5A SCN9A SCNN1A SCNN1B SCNN1D SCNN1G SCPEP1 SCTR SCYL1 SCYL2 SCYL3 SDF2 SDHA SDS SDSL SEC14L2 SEC14L3 SEC14L4 SELE SELP SEPSECS SERPINA1 SERPINA5 SERPINB2 SERPINB3 SERPINB6 SERPINC1 SERPIND1 SFTPA1 SFTPD SGK1 SGK2 SGK3 SGPL1 SGPP1 SH3KBP1 SHARPIN SHMT1 SHMT2 SHPK SI SIGLEC1 SIGLEC7 SIGMAR1 SIK1 SIK2 SIK3 SIRPA SIRPD SIRT3 SKP1 SKP2 SLC12A1 SLC12A2 SLC12A3 SLC12A4 SLC12A5 SLC12A6 SLC12A7 SLC13A1 SLC13A2 SLC13A3 SLC16A1 SLC16A2 SLC16A3 SLC16A4 SLC16A5 SLC16A6 SLC16A7 SLC16A8 SLC18A1 SLC18A2 SLC19A2 SLC19A3 SLC1A1 SLC1A2 SLC1A3 SLC1A4 SLC1A5 SLC1A6 SLC1A7 SLC22A11 SLC22A4 SLC22A5 SLC22A6 SLC22A8 SLC23A1 SLC25A10 SLC25A12 SLC25A13 SLC25A15 SLC25A18 SLC25A2 SLC25A20 SLC25A22 SLC25A29 SLC25A4 SLC25A5 SLC25A6 SLC29A1 SLC2A2 SLC32A1 SLC36A1 SLC38A3 SLC3A1 SLC5A6 SLC6A1 SLC6A14 SLC6A2 SLC6A3 SLC6A4 SLC6A5 SLC6A7 SLC6A8 SLC6A9 SLC7A1 SLC7A11 SLC7A2 SLC7A3 SLC7A4 SLC7A8 SLC7A9 SLC8A1 SLC9A1 SLCO2B1 SLK SMG1 SMOX SMPD1 SMPD4 SMS SNAP23 SNAP25 SNRK SNRPA SNU13 SNX3 SOAT1 SOAT2 SOD1 SORCS3 SORD SPEG SPHK1 SPHK2 SPHKAP SPINK6 SPIRE2 SPR SPRYD3 SPTBN1 SPTLC1 SPTLC2 SPTLC3 SQLE SRC SRMS SRPK1 SRPK2 SRPK3 SRR SSB SSH2 SSH3 SST SSTR1 SSTR2 SSTR5 ST14 STK10 STK11 STK11IP STK16 STK17A STK17B STK24 STK25 STK26 STK3 STK31 STK32A STK32B STK32C STK33 STK35 STK36 STK38 STK38L STK39 STK4 STK40 STKLD1 STMN4 STRADA STRADB STYK1 STYXL1 SUCLA2 SUCLG1 SUCLG2 SUCNR1 SULT1A1 SULT1B1 SULT2A1 SUOX SV2A SYK SYN1 SYNC SYT2 SYTL4 TAAR1 TAB1 TAB2 TACR1 TAF1 TAF1L TAOK1 TAOK2 TAOK3 TAP1 TARS1 TARS2 TAS1R2 TAT TBCK TBK1 TBXA2R TBXAS1 TCN1 TEC TEK TESK1 TESK2 TEX14 TF TFF2 TFPI TGFBR1 TGFBR2 TGM2 TH THAP12 THNSL1 THRA TIE1 TK1 TK2 TLK1 TLK2 TLL2 TLR2 TLR7 TLR8 TMLHE TMPRSS15 TNFSF11 TNFSF13B TNIK TNK1 TNK2 TNNC1 TNNC2 TNNI3 TNNI3K TNS2 TOP1MT TP53RK TPD52L3 TPH1 TPI1 TPK1 TPMT TPSAB1 TPSB2 TPTE TPTE2 TRAF3IP3 TRAPPC1 TRAPPC2 TRAPPC3 TRAPPC4 TRAPPC5 TRAPPC6A TRAPPC6B TRDMT1 TREM1 TRIB1 TRIB2 TRIB3 TRIM24 TRIM28 TRIM33 TRIO TRPA1 TRPM6 TRPM7 TRPM8 TRPV1 TRPV3 TRRAP TSKS TSPO TSSK1B TSSK2 TSSK3 TSSK4 TSSK6 TST TTBK1 TTBK2 TTK TTN TUB TUBA1B TUBA3C TUBA4A TUBA8 TUBB TUBB1 TUBB2B TUBB3 TUFM TWF1 TWF2 TXK TXNDC12 TXNRD1 TYK2 TYR TYRO3 TYROBP UAP1 UBA1 UBC UCK1 UCK2 UCKL1 UGCG UGDH UGP2 UGT1A9 UGT3A1 UHMK1 ULK1 ULK2 ULK3 ULK4 UPP1 UQCR10 UQCRB UQCRC1 UQCRQ UROD VAMP1 VAMP2 VARS1 VDAC1 VDAC2 VDAC3 VKORC1 VKORC1L1 VRK1 VRK2 VRK3 VTN VWF WARS1 WARS2 WDSUB1 WEE1 WHR1 WNK1 WNK2 WNK3 WNK4 XYLB YARS1 YARS2 YES1 ZAP70 ZC3HC1 ZFY ZMYND8
